Gene lists read by software from the paper's tables and supplementary files (Rummagene). Names were converted to human gene symbols, whatever the organism studied; row order is not kept.

Genes (11): CFB TCF19 EHMT2 HLA-DPB1 HLA-DQB2 CD40 COL11A2 HLA-C HLA-DPA1 UBE2L3 INTS10
Column: pone.0199094.s004.docx-0-Genes
Caption: literatures and examined. Most of those SNPs were not significant in our data set (**S3 Table**)  Summary of SNPs that were significantly associated with the persistent HBV infection in previous GWASs.SNP, single nucleotide polymorphism; GWAS, genome-wide association study; rsID, reference SNP identity; A1, minor allele; A2, major allele; chr, chromosome; OR, odds ratio; CI, confidence interval; PMID, pubmed identity. The odds ratio for the minor allele in a additive model. P-value was obtained by logistic regression test for the minor allele additive model.(DOCX)  Click here for additional data file

Genes (15): TTYH3 CMYA5 ARHGAP24 HOXA13 MACC1 BCAT1 SLIT1 ZNF624 SLC25A27 AGBL1 UBQLNL BEND7 CXCL13 EVC OR51B5
Column: pone.0199094.s003.docx-0-Genea
Caption: status of HBsAg seroclearance with cutoff P-value of 10−4, correcting the effects of gender (**S2 Table**)  List of significant (P< 10−4) SNPs associated with HBsAg seroclearance.The significant SNPs (p < 1.0ⅹ10−4) are presented. SNP, single nucleotide polymorphism; rsID, reference SNP identity; Chr, chromosome; A1, minor allele in the entire cohort; A2, major allele; OR, odds ratio; CI, confidence interval. a: The flanking genes were located ± 150 kb of each SNP. The odds ratio for the minor allele in an additive model. P-value was obtained by logistic regression test for the minor allele additive model.(DOCX)  Click here for additional data file

Genes (25): PPP2R2C EVA1A OLIG2 SHISA6 UBQLNL OR51B5 AGBL1 CMYA5 ZNF624 BEND7 TLCD4 POU5F1 SLC7A11 HOXA13 CTNNA3 TTYH3 COL23A1 RNASE11 PARP6 BANP GRM7 ILDR2 COPS8 TTC3 DENND3
Column: pone.0199094.s005.xlsx-Sheet3-Unnamed_5
Caption: within the case group who had accomplished HBsAg seroclearance. The results are presented in **S4 Table**  Summary of top 30 SNPs that were significantly associated with the HBsAg seroclearance, HBsAb seroconversion and response to antiviral treatment.The most significant SNPs (up to 30 SNPs) are presented according to each outcome with P-values of other outcomes, as well. SNP, single nucleotide polymorphism; rsID, reference SNP identity; Chr, chromosome. a: The flanking genes were located ± 150 kb of each SNP. The odds ratio for the minor allele in an additive model. P-value was obtained by logistic regression test for the minor allele additive model.(XLSX)  Click here for additional data file

Paper: PMC6033413
